Paper: PMC4145728
Gene lists read by software from the paper's tables and supplementary files (Rummagene). Names were converted to human gene symbols, whatever the organism studied; row order is not kept.

Column: ott-7-1455.nxml--Group
Caption: Experimental and control groupsG0G1G2G3G4G5G6
Genes (5): C6orf47, BAG6, GPANK1, CLIC1, PRB3
